Paper: PMC3766266 (part 7 of 105)
Gene lists read by software from the paper's tables and supplementary files (Rummagene). Names were converted to human gene symbols, whatever the organism studied; row order is not kept.

Column: 1476-4598-12-70-S2.xlsx-DePreterMcArdleWilzén_13_Up-GeneID
Genes (240): ABCC1, ABCC4, ABCE1, ADGRA3, AHCY, AIMP1, ALDH18A1, ALG8, ALG9, ALK, AMH, ANP32A, APEX1, ARHGEF10, ASPM, ASS1, ATIC, ATP10D, AURKA, AURKB, BAMBI, BIRC5, BLM, BRCA1, BUB1B, BZW2, CAD, CAMKV, CBS, CCNA2, CCNB1, CCNB1IP1, CCNB2, CD320, CDC42EP3, CDC45, CDCA4, CDKN3, CENPA, CENPF, CENPU, CHAF1A, CKAP2, CKS2, CLNS1A, CNIH4, COQ8A, CSRP2, CUX2, CYFIP1, DCTPP1, DDX1, DDX10, DDX11, DDX39A, DHFR, DKC1, DLGAP5, DNAAF5, DSCC1, DTL, DUSP4, E2F1, E2F3, EBP, ECT2, EFS, EIF4EBP1, ESPL1, FANCI, FBL, FBXO5, FEN1, FEZ1, FJX1, FOXM1, GAL, GCHFR, GEMIN4, GINS1, GMNN, GMPS, GPN3, GRPEL1, GTF2E2, GTF3C3, HAUS4, HILPDA, HK2, HMGA1, HMGB2, HMMR, HOXD3, HOXD4, HSPA14, HSPD1, HSPE1, IMPDH2, IPO4, KATNB1, KIF11, KIF14, KIF15, KIF18B, KIF20A, KIF22, KIF4A, KIFC1, LAPTM4B, LAS1L, LMNB2, LMO3, LRRC59, MAD2L1, MAK16, MANF, MCCC1, MCCC2, MCM2, MCM3, MCM5, MCM6, MED28, MELK, MIS18A, MKI67, MPST, MRPL11, MRPL3, MRPS2, MRPS27, MRPS30, MTHFD1, MTHFD2, MYCN, NAT10, NCAPD3, NCAPG, NDC80, NEK2, NEMP1, NFIB, NHLH2, NME4, NOC3L, NOP14, NOP16, NPM1, NSD2, NUP107, NUP37, NUP93, NUSAP1, ODC1, ORC6, P3H4, PAICS, PBK, PCCB, PDZRN3, PFAS, PHGDH, PIMREG, POGLUT2, POLD1, POLR2H, POLR3D, PPAT, PPRC1, PRC1, PRDX4, PRMT5, PSRC1, PTBP1, PTRH2, PTTG1, PUM3, PUS7, QPRT, RABEPK, RACGAP1, RAI14, RBMX, REC8, RECQL4, REXO2, RFC3, RFC4, RNASEH2A, RRM2, RRP1B, RUVBL1, SAP30, SCD, SHMT2, SHQ1, SINHCAF, SKP2, SLC19A1, SLC1A5, SLC5A6, SLIT1, SMAD3, SMARCC1, SMC4, SNRPA, SNRPD2, SPAG5, SRPRB, STOML2, TAF1D, TENM4, TEX10, TIMELESS, TIMM9, TK1, TKT, TMEM100, TMEM97, TNFRSF10B, TOP2A, TP53I11, TPX2, TRAP1, TRIAP1, TRIP13, TRMT1, TTLL12, TYMS, UNG, USP3, UTP14A, UTP25, UTP3, VARS1, VRK1, WDR12, WDR46, ZNF395, ZNF84

Column: 1476-4598-12-70-S2.xlsx-DePreterMcArdleWilzén_14_Up-GeneID
Genes (250): A2M, ABCA8, ACACB, ACP6, ADAM23, ADCY3, ADH1B, ADIRF, AHNAK, AKR1C3, ANGPTL7, ANXA1, ANXA11, ANXA2, APOD, APOL1, ARHGAP15, ARHGAP19, ARHGEF10, ARHGEF6, ARPC1B, ASPA, ATP1A2, AVPI1, AXL, BACE2, BTN3A1, C11orf24, C1R, C1S, C2CD2, C3, CALCA, CALCB, CAPN3, CAVIN1, CAVIN3, CCND2, CDH19, CEBPB, CEBPD, CFH, CFI, CGA, CLU, COL14A1, COL5A3, COL9A3, COPZ2, CREB3L2, CRH, CRISPLD2, CRLF1, CRYAB, CTDSPL, CTSO, CYP1B1, DAG1, DCN, DENND2B, DHRS3, DUSP3, ECHDC2, EFEMP2, EGFR, EMP2, EMP3, ENDOD1, ERBB3, FAM114A1, FAS, FBLN2, FBN1, FERMT2, FGL2, FLNB, FLRT2, FMO2, FOXO1, FST, FSTL3, FXYD1, GAS2L1, GAS7, GBP1, GBP2, GPC3, GPM6B, GPR17, GPX3, GRB14, GSN, HEPH, HLA-DMA, HLA-DPA1, ID3, IFI27, IFI44, IFITM2, IFITM3, IGF1, IGFBP4, IGFBP6, IKBKB, IL13RA1, INF2, INSIG1, ITGA6, ITGA7, ITGB4, ITGB8, ITIH5, ITPR3, ITSN1, KANK2, KCTD12, KLF9, LAMA2, LAMB2, LAMC1, LIMCH1, LMTK1, LTBP4, LUM, MAL, MAMLD1, MAP4, MBD2, MBP, METRN, MIA, MICALL2, MPZ, MT1E, MT1F, MT1H, MT1HL1, MT1X, MT2A, MX2, MXRA8, MYOF, MYOT, NBN, NCOR2, NDRG2, NIBAN1, NOTCH1, NR2F2, NR4A2, NRN1, NRXN1, NRXN3, OLFML3, PALLD, PAMR1, PCSK5, PDE4A, PDGFRA, PDGFRL, PDZD2, PER1, PIEZO1, PLAAT3, PLCE1, PLLP, PLOD3, PLP1, PLPP3, PMP2, PPARD, PPT2, PRELP, PRSS23, PTPRZ1, PTX3, PXDC1, RAB20, RAB31, RARRES2, RELN, RGL1, RHBDF1, RHOG, RNASE1, RUNX1, RXRA, S100A10, S100A4, S100A6, S100B, SAMHD1, SASH1, SDC4, SEMA3B, SERPINA3, SERPINF1, SERPING1, SERTAD2, SFRP4, SLC15A3, SLC35D2, SNCA, SOX10, SP100, SP110, SPON2, SPTBN1, SQSTM1, SRPX, SRPX2, SSPN, ST6GALNAC2, STARD13, STAT6, STOM, SYDE1, SYNGR1, SYNPO, TACC1, TENT5A, TFAP2A, TFE3, TFPI, TGFBI, TGFBR3, TGIF2, THBD, THBS4, TMEM109, TMEM140, TMT1A, TNFRSF10B, TNFRSF12A, TNFRSF1A, TNS1, TNXB, TPCN1, TPP1, TSPAN8, TSPO, TULP3, VAMP5, VSIG4, WARS1, WIPI1, WLS, YBX3, ZCCHC24, ZNF536

Column: 1476-4598-12-70-S2.xlsx-DePreterMcArdleWilzén_23_Up-GeneID
Genes (93): ABCC4, ADGRA3, AHCY, ALG9, ALK, ASCL1, ASS1, BAMBI, CAD, CAMKV, CBS, CCNB1, CCNB1IP1, CLNS1A, CNIH4, CUX2, DDX1, DDX10, DUSP4, EIF1AY, ETV1, FABP6, FAM13A, FBP1, FEZ1, FJX1, FZD2, FZD7, GAL, GCHFR, GEMIN4, GMPS, GRPEL1, HK2, HOXD4, HOXD9, HSPA6, HSPD1, IFRD2, KDM5D, LAS1L, LMO3, MPST, MRPS2, MRPS30, MYCN, NCAPD3, NETO2, NHLH2, NMU, NOP14, NRIP1, ODC1, OGDHL, PAICS, PCCB, PFAS, PHGDH, PMAIP1, POLR3D, POPDC3, PPEF1, PRSS12, PSRC1, PUM3, QPRT, RABEPK, RAI14, RET, SLC19A1, SLC1A5, SLC25A6, SLC39A4, SLC75A1, SLC7A5, SLIT1, SLIT3, SMAD3, TAF1D, TENM4, THG1L, TKT, TMEM100, TMEM97, TNFRSF10B, TNFRSF21, TRAP1, TTLL12, TWIST1, VARS1, ZNF536, ZNF692, ZNF84

Column: 1476-4598-12-70-S2.xlsx-DePreterMcArdleWilzén_24_Up-GeneID
Genes (243): AAMDC, ABCA8, ABLIM3, ACP6, ADAM23, ADCY3, ADIRF, AHNAK, AHR, AKAP13, AKR1C3, ANGPTL7, ANXA1, ANXA11, ANXA2, APOD, ARHGAP15, ARHGEF10, ARHGEF6, ARID5B, ARPC1B, ASPA, ATOSB, ATP1A2, AVPI1, AXL, BACE2, BAG3, BLVRB, BTN3A1, C11orf24, C1R, C1S, C2CD2, C3AR1, CADM3, CALCA, CALCB, CAPN3, CAVIN1, CAVIN3, CBR1, CCND2, CD74, CD99, CDH19, CEBPB, CEBPD, CFH, CFI, CFLAR, CHL1, CLU, COBL, COL14A1, COL9A3, COPZ2, CRISPLD2, CRLF1, CRYAB, CTSO, CYP1B1, DENND2B, DHRS3, ECHDC2, EDNRB, EGFR, EMP2, ENDOD1, EPB41L2, ERBB3, FAM114A1, FBLN2, FERMT2, FEZ1, FGL2, FLNB, FMO2, FOLR2, FOSL2, FOXO1, FST, FSTL3, FXYD1, GABARAPL1, GAS2L1, GAS7, GBP1, GBP2, GLI3, GNG12, GPC3, GPM6B, GRB14, HEPH, HHAT, HLA-DMA, HLA-DMB, HLA-DPA1, HLA-DPB1, IFITM2, IFITM3, IGF1, IGFBP4, IGFBP6, IGSF1, IL13RA1, INSIG1, ITGA6, ITGA7, ITGB4, ITGB8, ITIH5, ITPR3, ITSN1, KANK2, KLF9, LAMA2, LAMB2, LAMC1, LGALS1, LGALS3, LGI1, LMTK1, LPL, LTBP4, MAL, MAMLD1, MAP4, MAPKAPK2, MBP, METRN, MIA, MICALL2, MPZ, MT1E, MT1F, MT1H, MT1HL1, MT1X, MT2A, MXRA8, MYOF, MYOT, NBN, NCOR2, NDRG2, NEFH, NIBAN1, NOTCH1, NQO1, NR4A2, NRN1, NRXN1, NRXN3, OLFML2A, OLFML3, OSBPL1A, PALM2AKAP2, PAMR1, PCSK5, PDE4A, PDGFRL, PDLIM4, PDZD2, PER1, PFKFB3, PIEZO1, PLAAT3, PLAAT4, PLCE1, PLLP, PLOD3, PLP1, PLSCR3, PMP2, PON2, PPT2, PRELP, PTN, PTPRZ1, PTX3, PXDC1, RAB20, RAB31, RARRES2, RGL1, RHBDF1, RXRA, S100A10, S100A6, S100B, SAMHD1, SASH1, SDC4, SEMA3B, SERPINA3, SERPINF1, SFRP4, SLC15A3, SNCA, SOWAHC, SOX10, SPTBN1, SQSTM1, SRGN, SRPX, SRPX2, SSPN, ST6GALNAC2, STARD13, STAT6, SYDE1, SYNGR1, TACC1, TENT5A, TFAP2A, TFE3, TGFBI, TGFBR3, TGIF2, THBS4, TIMP3, TMC6, TMEM109, TMEM140, TNFRSF10B, TNFRSF12A, TNFRSF1A, TNS1, TNXB, TPCN1, TPP1, TSPAN8, TULP3, VAMP5, VWA5A, WARS1, WIPI1, WLS, YBX3, ZCCHC24, ZNF536

Column: 1476-4598-12-70-S2.xlsx-DePreterMcArdleWilzén_34_Up-GeneID
Genes (287): A2M, ABCA8, ABLIM3, ACACB, ACKR1, ADAM23, ADCY3, ADH1B, ADIRF, AHNAK, AHNAK2, AHR, ANGPTL7, ANK3, ANXA1, ANXA2, APOD, AQP1, ARHGAP15, ARHGEF10, ASPA, ASTN2, ATOSB, ATP1A2, ATP2B4, AVPI1, AXL, BLVRB, BST2, BTN3A1, C1R, C1S, C3, C3AR1, CALCA, CAPN3, CAVIN1, CAVIN3, CBX7, CCDC28A, CCL2, CCND2, CD151, CD59, CD63, CD74, CD9, CDH19, CEBPD, CFH, CFI, CLEC3B, CLSTN1, CLU, COBL, COL14A1, COL16A1, COL5A3, COL9A3, COPZ2, COX7A1, CREB3L2, CREM, CRH, CRISPLD2, CRYAB, CSRP1, CTSK, CTSO, DAB2, DCN, DHRS3, DKK3, DUSP3, DYNLT3, ECHDC2, EDNRB, EFCAB14, EGFR, EMP2, ENDOD1, EPS8, ERBB3, EXOSC10, FADS3, FAM114A1, FAS, FAXDC2, FBLN2, FBN1, FBXO2, FGL2, FMO2, FOLR2, FOXO1, FST, FSTL3, FXYD1, GABARAPL1, GAS7, GBP1, GBP2, GFRA3, GGT5, GNG12, GPC3, GPM6B, GPX3, GSN, GSTK1, HCFC1R1, HEPH, HLA-DMA, HLA-DPA1, HLA-DRA, HLA-DRB1, HMGCL, HSPG2, HTATIP2, IFI27, IFITM2, IFITM3, IGF1, IGFBP4, IGFBP5, IGFBP6, IGSF1, IL13RA1, IL1R1, INSIG1, ISG15, ITGA6, ITGA7, ITGB4, ITGB8, ITIH5, ITPR3, ITSN1, KANK2, KCTD12, KIAA0513, KLF6, KLF9, LAMA2, LAMB2, LGALS3, LGI1, LMNA, LMTK1, LPAR1, LPL, LRIG1, LTBP4, LUM, MAL, MAN2A2, MAP1A, MAPKAPK2, MATN2, MBP, METRN, MIA, MICALL2, MPZ, MT1E, MT1H, MT1HL1, MT1X, MT2A, MXRA8, MYC, MYL9, MYOF, MYOT, NAV3, NBL1, NDRG2, NIBAN1, NR2F2, NR4A2, NRN1, NRXN1, NRXN3, OLFML2A, OLFML2B, OLFML3, OPTN, PALLD, PAMR1, PCSK5, PDZD2, PEA15, PER1, PER3, PHLDB1, PIK3IP1, PLAAT3, PLAAT4, PLAT, PLEC, PLLP, PLOD3, PLP1, PLPP1, PLPP3, PMP2, PMP22, PPT2, PRELP, PRSS23, PTGDS, PTPRZ1, PXDC1, RAB20, RAB31, RARRES2, RCAN1, RCAN2, RETREG1, RGL1, RHBDF1, RHOC, RHOQ, RRAGC, S100A10, S100A4, S100A6, S100B, SAMHD1, SASH1, SCPEP1, SDC4, SELENOW, SELPLG, SEMA3B, SEMA3G, SERINC3, SERPINA3, SERPING1, SFRP4, SH3BGRL3, SLC15A3, SLCO2B1, SNCA, SOX10, SPTBN1, SRPX, SRPX2, SSPN, ST6GALNAC2, STARD13, STAT6, STOM, SYDE1, SYNGR1, SYNM, TACC1, TCIM, TENT5A, TFAP2A, TFE3, TFPI, TGFBR3, TGOLN2, TIMP3, TMC6, TMEM140, TMEM9B, TNFRSF12A, TNFRSF1A, TNS1, TNXB, TPP1, TPPP3, TXNIP, UGCG, VAMP1, VAMP3, VAMP5, VCL, VPS13D, VWA5A, WIPI1, WLS, YBX3, ZCCHC24, ZFP36L2

Column: 1476-4598-12-70-S2.xlsx-DePreterMcArdleWilzén_12_Down-GeneID
Genes (22): ACYP2, AK5, AKAP7, BAALC, BTBD8, CDH10, CSRNP3, DDAH1, GABARAPL1, GABRB1, HMBOX1, HRK, HTR3A, NAV3, NTRK1, PHACTR2, PLXNC1, RPH3A, SOWAHC, SV2C, WASF3, ZNF365

Column: 1476-4598-12-70-S2.xlsx-DePreterMcArdleWilzén_13_Down-GeneID
Genes (250): ABLIM3, ACTL6B, ACYP2, ADCY1, ADGRB2, ADRB2, AK5, AKAP6, AKAP7, AKR1C1, ALCAM, ALDH3A2, ALDOC, AMIGO2, AMPH, ANK3, APLNR, ARHGEF10L, ARHGEF3, ASTN1, ASTN2, ATP1B1, ATP2B4, ATP5IF1, ATP6V0B, ATP6V0D1, ATP6V1A, ATP6V1G2, ATXN1, BLCAP, BSCL2, BTBD3, BTBD8, CACNA2D3, CACNB3, CALY, CAMK2B, CAMK2G, CAMTA1, CAP2, CASD1, CCDC92, CCSER2, CD200, CD302, CD44, CD9, CDC42, CERT1, CHD5, CHST12, CLSTN1, CNR1, CNTNAP2, CREBL2, CROT, CSPG5, CTNNBIP1, CTNND2, CYB561, CYP46A1, DBH, DENND1B, DERA, DIPK1A, DKK3, DLC1, DNAJB2, DNAJC6, DNM3, DOCK4, DPP6, DPYSL3, DYNC1I1, ECEL1, EFNB3, ELAVL4, EPB41L1, EPB41L3, EPHA5, EPS15, ERC1, ERC2, FAIM2, FAM131B, FAXDC2, FBXO9, FKBP1B, FRZB, FUCA1, GABARAPL1, GABBR1, GAP43, GCH1, GET1, GNAI1, GNG3, GNPTAB, GPR22, GPX3, HIVEP2, HMX1, HPCAL4, IL7, ITGA8, ITM2C, KCNB1, KCND2, KIAA0513, KIAA0930, KIF1B, KIF3A, KIFAP3, KLF11, LEPROT, LIN7B, LMBRD1, LRRC47, LRRN3, LYST, MAGI2, MAP1A, MAP7, MAPRE2, ME1, MEAF6, MOAP1, MTSS1, NAGK, NAV3, NDRG4, NEBL, NECAP1, NLRP1, NR3C1, NRCAM, NSG2, NTRK1, OPTN, OSBPL3, PAK3, PBX1, PCLO, PDE4DIP, PEA15, PIK3CD, PIK3R1, PINK1, PJA2, PKIA, PLD3, PLXNC1, PMP22, PRDM2, PRKACB, PRKAR2B, PRKCB, PRKCZ, PRPH, PRR5, PTGFR, PTN, PTPRF, PTPRH, PTPRN2, PUDP, QPCT, RAB15, RAB3B, RAB6B, RABGAP1L, RALGPS1, RAMP3, RAP1GAP2, RAPGEF5, RBFOX1, RCAN2, REEP1, REEP5, RERE, RETREG1, RFTN1, RGS17, RGS5, RGS7, RIMS3, RRAGC, RTN1, RTN3, RUNDC3B, RUNX1T1, S100PBP, SCG2, SCN2A, SCN3A, SCN3B, SCN9A, SCPEP1, SCRN1, SERINC1, SERPINB6, SLC18A1, SLC18A2, SLC6A2, SLC9A6, SLCO3A1, SNAP25, SNX10, SOBP, SORBS2, SPOCK1, SPOCK2, SRR, STMN2, STMN4, STX12, SV2A, SYN2, SYNGR3, TDRD7, TEK, TFAP2B, TH, THRA, TIMM22, TLN2, TMCC1, TMEM255A, TMEM50A, TMX4, TNFAIP3, TPPP3, TRIM2, TTC39A, TUBB2A, TUFT1, UPP1, USP33, VAT1, VPS13D, VWA5A, WDR47, WSB1, ZBTB16, ZBTB20, ZBTB38, ZFPM2, ZHX2, ZNF365, ZNF423

Column: 1476-4598-12-70-S2.xlsx-DePreterMcArdleWilzén_14_Down-GeneID
Genes (245): ACACA, ACTL6B, ACVR1B, ACVR2B, ACYP1, ADAM22, ADCY1, ADD2, ADGRA3, AKT3, ALCAM, ANKRD46, APBA2, ARHGEF10L, ASNS, ATP8A1, ATXN10, AUTS2, BASP1, BEND5, C14orf132, CACNA2D3, CAMK2B, CAMK2G, CBX1, CCND1, CCT2, CCT3, CCT6A, CD24, CDK5R1, CEP68, CERK, CERS6, CFAP20, CHGA, CIRBP, CLASP1, CLASP2, CLGN, CNOT7, COIL, CSNK1E, CTNNBIP1, CXADR, CYFIP2, DAPK1, DBH, DCLK1, DCX, DDC, DGUOK, DIABLO, DLG5, DNM1L, DOCK4, DPYSL3, DUSP12, DUT, DYNLT1, EEF1A2, ELAVL4, ENAH, ENOX1, EVL, FAAP100, FAM131B, FAM163A, FAM184A, FAM216A, FANCF, FBXO11, FECH, FGF13, FNBP1L, FRAT1, FYN, GATA2, GATA3, GCH1, GDAP1L1, GINS1, GNAI1, GPR22, GSTA4, GTF2IRD1, H1-10, H2AC25, HDAC2, HDHD5, HIC2, HMGB3, IFT52, IGSF3, ILF2, INA, ING3, ISL1, KDM1A, KDM5B, KHDRBS1, KIAA0930, KIF1B, KIF2A, KLHL23, LRPPRC, LRRC49, LRRTM2, LSM7, MAB21L1, MAD1L1, MAGI1, MARCKSL1, MCF2L, MCM2, MCM7, MDH2, MEIS1, MEIS2, MKRN1, MMD, MYCN, MYL6B, MYT1, MZT2A, NAP1L3, NARS2, NASP, NBEA, NCOA6, NELFCD, NELL2, NLRP1, NOL4, NR2F6, NRCAM, NREP, NSG2, NT5DC2, NTRK1, NUDT11, OBI1, OGG1, OLA1, PAFAH1B3, PAIP1, PAK5, PARP6, PBX1, PGD, PHIP, PHOX2A, PHOX2B, PI4KA, PIP4K2B, PKIA, POLR1D, PRC1, PRIM1, PRKACB, PRKCZ, PRPF6, PRPF8, PRPSAP2, PSMD3, PSME3IP1, PTBP2, PTMA, RAB33A, RAB4A, RAE1, RALGDS, RAMP3, RAPGEF6, RBFOX1, RBFOX2, RBM8A, RBP1, RGS17, RGS4, RGS5, RGS7, RIMBP2, RIMS3, RMI1, RNF5, RNFT2, RPS28, RSBN1, RTN1, RUFY3, RUNDC3B, RUNX1T1, S100PBP, SCAND1, SCG3, SCG5, SCN3A, SCN3B, SEPHS1, SHC2, SINHCAF, SLC18A2, SLC38A1, SLCO3A1, SNRNP200, SOBP, SORBS2, SOX11, SOX4, SRPK1, SRR, SS18L1, STAC, STK25, STMN4, TBPL1, TDG, TERF2IP, TFAP2B, TH, TIA1, TLE4, TMEFF1, TMEM151B, TMOD1, TOX3, TRIM2, TRIM24, TSPYL4, TUBB, TUBB2B, TUBB3, TULP4, USP22, WASF1, ZCCHC14, ZFP64, ZFPM2, ZNF248, ZNF292, ZNF423, ZNF629, ZNF804A, ZNHIT3

Column: 1476-4598-12-70-S2.xlsx-DePreterMcArdleWilzén_23_Down-GeneID
Genes (168): ABLIM3, ADGRB2, ADGRF5, ADRB2, ALCAM, ALDOC, APLNR, ARHGEF10L, ARHGEF3, ARID3B, ATP2B4, ATP6V1B2, ATP6V1G2, BEND5, BSCL2, CACNA2D3, CAMK2B, CAMTA1, CAP1, CCSER2, CD200, CD44, CD9, CDC42, CDC42EP4, CHD5, CLIP2, CNTN1, CNTNAP2, CRISPLD2, CROT, CTNNBIP1, CTNND2, CTSK, CYB561, CYLD, DBH, DKK3, DLC1, DNM3, DOCK3, DOCK4, DPP6, DUSP3, DYNC1I1, EFCAB14, EFNB3, ELMO2, ENOX1, EPB41L1, EXOSC10, FAM131B, FBXO3, FBXO42, GABBR1, GAP43, GCH1, GDPD5, GFRA3, GNAI1, GNAZ, GNG3, GNPTAB, GPR153, GPRASP1, GSN, ICMT, IL7, IRF9, KCNB1, KCND2, KIAA0513, KIF1B, KIFBP, KLF11, L1CAM, LRRC47, LRRN3, LYST, MACF1, MAFB, MAP1A, MAP3K3, MAPRE2, MEAF6, MED8, MFN2, NAV3, NBPF10, NDRG4, NLRP1, NR3C1, NRCAM, NRP1, NSG2, NTRK1, OPTN, OSBPL3, PAK3, PANK4, PCLO, PIGK, PIK3CD, PINK1, PRDM2, PRKACB, PRKAR2B, PRKCB, PRPH, PTP4A2, PTPRF, PTPRH, PUDP, RAB15, RAB6B, RALGPS1, RAMP3, RAP1GAP2, RERE, RGCC, RGS5, RGS7, RIMS3, RPA2, RRAGC, RSRP1, RTN3, RUBCN, RUNDC3B, S100A6, S100PBP, SCN2A, SCN3B, SCN9A, SCPEP1, SERPINA5, SGPL1, SHTN1, SLC18A2, SLC30A1, SLC6A2, SLC9A6, SORBS2, SPEN, SPOCK1, STMN2, STMN4, STX12, SYNGR3, SYNJ1, TDRD7, TLE4, TLN2, TMEM255A, TMEM50A, TMX4, TPPP3, TUBB2A, TXNIP, VAMP3, VPS13D, WBP1L, WDR37, WDR7, XK, ZFHX4, ZFP36L2, ZFPM2

Column: 1476-4598-12-70-S2.xlsx-DePreterMcArdleWilzén_24_Down-GeneID
Genes (288): ACACA, ACTL6B, ACVR1B, ACYP1, ADAM22, ADD2, ADSL, AHCY, ANP32A, APBA2, ARNT2, ASPM, ATP8A1, AURKA, AUTS2, BASP1, BEND5, BIRC5, BPTF, BRD8, BUB1B, BUB3, C14orf132, CAMK2G, CBX1, CCNA2, CCNB1, CCNB2, CCND1, CCT2, CCT3, CCT6A, CD24, CDC20, CDC7, CDK5R1, CDKN3, CENPF, CENPU, CERS6, CHGA, CIAPIN1, CKAP2, CKS1B, CKS2, CLASP2, CLGN, COIL, COPS3, CSE1L, CSNK1E, CTPS1, CXADR, CXXC4, CYFIP2, DBH, DCX, DDX39A, DHX40, DLG5, DLGAP5, DNAJC9, DOCK4, DTL, DUT, DYNLT1, ELAVL4, ENAH, ENOX1, ESPL1, EVL, EXOSC8, EZH2, FAAP100, FAM163A, FAM216A, FAM32A, FANCF, FECH, FEN1, FGF13, FNBP1L, FOXM1, FRAT1, FUBP1, GATA2, GATA3, GCH1, GDAP1L1, GINS1, GINS2, GMNN, GPX7, GSE1, GSTA4, GTF2IRD1, H2AZ1, HAND1, HARS2, HDAC2, HDGFL3, HDHD5, HELZ, HIC2, HLTF, HMGB2, HMGB3, HMMR, HNRNPA3, HNRNPAB, IGSF3, IL7, ILF2, INA, IPO5, ISL1, ITGB3BP, JARID2, KANSL2, KCNB1, KCNQ2, KDM1A, KDM5B, KHDRBS1, KIF11, KIF15, KIF18B, KIF20A, KIF2C, KLHL23, LIG1, LRRC49, LRRN3, MAB21L1, MAB21L2, MAD2L1, MAGI1, MAPK6, MARCKSL1, MCF2L, MCM2, MCM6, MCM7, MEIS1, MELK, MLH1, MRM2, MSH2, MSH6, MTMR4, MTX2, MYCN, MYT1, NAA16, NASP, NBEA, NCOA6, NEMP1, NOL11, NOL4, NREP, NT5DC2, NUDT11, NUP107, NUP133, NUSAP1, OBI1, PAICS, PAIP1, PAK5, PARP2, PARP6, PAXIP1, PBK, PCLAF, PCNA, PGD, PHIP, PHOX2A, PI4KA, PIMREG, PKIA, PLCL2, POLR1D, PPM1D, PRC1, PRIM1, PRKCB, PRKRA, PRPF31, PRPSAP2, PRRC2B, PSMB7, PTBP2, R3HDM1, RAB33A, RACGAP1, RAE1, RAPGEF6, RBM8A, RFC3, RFC4, RFC5, RGS17, RGS5, RGS7, RIMBP2, RIMS3, RMI1, RNASEH2A, RNF144A, RNFT2, RRM2, RSBN1, RUNX1T1, S100PBP, SAE1, SALL2, SEPHS1, SGPL1, SINHCAF, SLC18A1, SMARCA4, SMARCC1, SMARCE1, SMC1A, SMC4, SNRNP200, SNRPD1, SOBP, SOX11, SOX4, SPAG5, SPECC1L, SRPK1, SRSF6, SS18L1, STAC, STMN4, TAF5, TDG, TFDP1, TIA1, TLE4, TMEFF1, TMEM151B, TMOD1, TMPO, TOP2A, TOP2B, TOPBP1, TPX2, TRIM2, TRIM24, TRIP13, TRMT5, TRRAP, TSPAN7, TTI1, TUBB, TUBB2B, TUBGCP2, TUBGCP4, TYMS, UBE2C, UBE3A, UBR7, VRK1, WASF1, WDR37, XRCC5, YPEL1, ZCCHC14, ZFPM2, ZKSCAN7, ZMIZ1, ZNF146, ZNF248, ZNF266, ZNF292, ZNF318, ZNF423, ZNF529, ZNF606, ZNF629, ZNF804A, ZNHIT3, ZWINT

Column: 1476-4598-12-70-S2.xlsx-DePreterMcArdleWilzén_34_Down-GeneID
Genes (365): ACACA, ACP1, ACTL6B, ADD2, ADGRA3, ADSL, AGBL5, AHCY, AIMP2, ALK, ANP32A, APBA2, APEX1, ASNSD1, ASPM, ATIC, ATP5MC2, AURKA, AURKB, AUTS2, BCCIP, BID, BIRC5, BOP1, BUB1B, BUB3, BZW2, C1QBP, CAD, CAMKV, CAMSAP1, CBX1, CCNA2, CCNB1, CCNB1IP1, CCNB2, CCT2, CCT3, CCT4, CCT5, CCT6A, CCT7, CCT8, CD24, CDC45, CDC7, CDCA4, CDK5RAP1, CDKN3, CENPA, CENPF, CENPU, CEP192, CEP68, CHGA, CHTOP, CKAP2, CKS1B, CKS2, CNOT7, COCH, COIL, COPS3, COX7A2L, CRMP1, CS, CSE1L, CSNK1E, CUX2, CXADR, CXXC4, DARS1, DCTPP1, DCX, DDX10, DDX11, DDX23, DDX39A, DDX46, DDX56, DGUOK, DHFR, DHX40, DHX9, DIDO1, DKC1, DLGAP5, DNAAF5, DNMT1, DROSHA, DSCC1, DTL, DUSP12, DUT, DYNLT1, E2F3, EEF1B2, EHMT2, EIF3A, EIF3B, EIF3E, EIF3L, EIF4EBP1, EIPR1, ENAH, ENOX1, EXOSC9, EZH2, F12, FAAP100, FAM216A, FANCI, FARP1, FBL, FEN1, FNBP1L, FOXM1, FRAT1, GATA3, GDAP1L1, GGCT, GGH, GINS1, GINS2, GMNN, GPX7, GSTA4, GTF2IRD1, GTF3C2, GTF3C3, GTPBP4, H1-10, H2AC25, H2AZ1, HDAC2, HDHD5, HLTF, HMGA1, HMGB2, HMGB3, HMGN1, HNRNPA1, HNRNPA3, HNRNPAB, HNRNPD, HNRNPM, HNRNPUL1, HSPD1, IDH2, IGF2BP3, IGSF3, ILF2, IMPDH2, IPO5, ISL1, JPT1, KDM5B, KIF11, KIF14, KIF15, KIF18B, KIF20A, KIF4A, KLHL23, LAPTM4B, LAS1L, LBR, LDHB, LIG1, LRPPRC, LRRC49, LSM5, LYRM4, MACROH2A2, MAD2L1, MAEA, MCM2, MCM3, MCM4, MCM5, MCM6, MCM7, MELK, MIS18A, MLH1, MPHOSPH9, MPST, MRPL15, MRPL3, MRPL9, MRPS2, MRPS35, MSH6, MTA1, MTHFD1, MTHFD2, MYBL2, MYL6B, NAA15, NARS2, NASP, NAT9, NCAPG, NCBP2, NDC80, NELFCD, NELL2, NEMP1, NETO2, NIF3L1, NIPSNAP1, NOL11, NOL4, NOLC1, NOP14, NPM1, NREP, NSD2, NT5DC2, NUCLEOLIN, NUDT11, NUP107, NUP205, NUP62, NUP85, NUP88, NUSAP1, ODC1, OLA1, ORC4, PAFAH1B3, PAICS, PAIP1, PATZ1, PBK, PCLAF, PCNA, PFAS, PHB2, PHF21A, PHGDH, PHOX2A, PHTF2, PIMREG, PNN, POGLUT2, POLD1, POLE, POLR1D, POLR3K, POP7, PPA1, PPM1D, PPP1R14B, PRC1, PRIM1, PRKRA, PRMT1, PRPF31, PRPSAP2, PSMD3, PSRC1, PTMA, PTOV1, PUM2, PXMP2, R3HDM1, RAB33A, RACGAP1, RACK1, RAE1, RAF1, RAN, RANBP1, RBFOX2, RBM10, RBMX, RFC3, RFC4, RNASEH2A, RNF138, RNF44, RPIA, RPL31, RPL4, RPS21, RPS5, RRM1, RRM2, RRP1B, RUVBL2, SAE1, SEPHS1, SET, SF3B3, SHMT2, SINHCAF, SKP2, SLC25A5, SLC25A6, SLC38A1, SLC75A1, SMARCA4, SMARCC1, SMARCE1, SMS, SNRNP200, SNRPA, SNRPB, SNRPD1, SNRPE, SOX11, SOX4, SPAG5, SRPK1, SRRT, SRSF1, SRSF2, SRSF3, SRSF6, SRSF7, SRSF9, STAC, TACC3, TBP, TCP1, TENM4, TENT4A, TEX10, TIA1, TIMELESS, TMEM132A, TMEM97, TOP2A, TOP2B, TOPBP1, TPRKB, TPX2, TRAP1, TRIM24, TRIM28, TRIP13, TTC3, TTI1, TYMS, UBE2C, UBE2E3, UBE3A, UCK2, UCKL1, UMPS, UNG, USP3, USPL1, VARS1, WASF1, WDR12, ZBED5, ZCCHC14, ZNF195, ZNF232, ZNF606, ZNF629, ZNHIT3, ZWINT

Column: 1476-4598-12-70-S2.xlsx-Wang_12_up-Gene_ID
Genes (929): AATF, ACADS, ACD, ACO1, ACOT7, ACOT8, ACTL6A, ACVRL1, ADA, ADD2, ADH1B, ADIPOQ, ADIRF, ADNP, ADRA1D, ADRA2A, ADRA2C, ADRM1, AGER, AGPAT2, AHCY, AHNAK2, AIP, AJAP1, AKAP17A, AKT2, ALAD, ALAS2, ALDH1A2, ALDH1B1, ALDOA, ALG3, ALK, ALOX12B, ALOX15B, ALPL, ALX1, AMFR, ANP32B, ANP32E, ANPEP, AOC3, AP1G1, AP2S1, APEX2, APRT, AQP9, ARAF, ARG2, ARHGDIA, ARL2BP, ARMC6, ASMTL, ATP2A1, ATP4A, ATP5F1B, ATP5F1D, ATP5MC1, ATP5PD, ATP6V0D1, ATRN, AURKA, AURKB, AURKC, AZU1, BAGE, BANF1, BAX, BBLN, BCAM, BCAT2, BCKDHA, BCKDK, BCL11A, BDNF, BIRC5, BLM, BMP2K, BMPR1B, BMX, BOLA2, BOP1, BRCA1, BRCA2, BRME1, BRMS1, BSG, BUB1, BUB1B, BYSL, C17orf75, C6, CA4, CABP1, CACNA1A, CAD, CAPN1, CAPNS1, CCDC85B, CCDC86, CCDC9, CCL27, CCNA1, CCNA2, CCNB1, CCNB2, CCNE1, CCNF, CCP110, CCT5, CD47, CD6, CDC20, CDC25A, CDC25C, CDC42EP2, CDC45, CDC6, CDH15, CDH2, CDH4, CDH8, CDK2, CDK2AP1, CDK4, CDKN3, CDT1, CEACAM1, CEBPG, CEBPZ, CELA2A, CENPA, CENPE, CENPF, CFD, CFHR3, CFL1, CGGBP1, CHAF1A, CHAF1B, CHEK2, CHGA, CHST15, CIAPIN1, CIB2, CIT, CIZ1, CKB, CKMT2, CKS1B, CKS2, CLDN10, CLEC4M, CLK3, CLP1, CLTB, CNN1, CNNM2, COG4, COMP, COPE, COQ7, COX4I1, COX5A, COX6A1, COX6A2, COX6B1, COX7A1, COX8A, CPLX2, CPNE1, CPZ, CRACDL, CRCP, CREB3, CRH, CRHR1, CRKL, CRLF1, CRYGC, CRYM, CSHL1, CSNK2A2, CST6, CSTF3, CTRB2, CTSZ, CUX2, CXCR4, CYB561D2, CYB5B, CYC1, CYP2C18, CYP2C9, CYP2F1, DAD1, DAP, DAPK3, DCAF11, DCHS1, DDB2, DDN, DDT, DDX19A, DDX19B, DDX28, DDX39A, DDX49, DES, DHCR24, DHFR, DHH, DIO3, DLGAP5, DNASE1L1, DNASE1L2, DNMT1, DNPH1, DOHH, DOK2, DOLPP1, DPF1, DPF2, DRD4, DRG1, DTNB, DUT, E2F1, E2F2, E2F3, EBP, ECD, ECH1, EDC4, EEF1G, EEF2, EFEMP1, EFEMP2, EFNA5, EIF2B2, EIF3F, EIF3G, EIF3K, EIF3M, EIF4A3, EIF4EBP1, EIF5A, EIF6, ELAC2, ELMO1, ELN, ELOB, EMD, EMILIN1, ENO1, ENSA, EPCAM, EPHA4, ERBB2, ERCC1, ERCC2, ERH, ESPL1, ESR2, ESRRA, ESS2, ETFB, ETV5, EXO1, EXT2, F13A1, FABP6, FADS2, FAM107A, FAM13A, FAM153A, FANCC, FANCG, FANCI, FARSA, FASN, FAU, FBL, FBLN1, FBLN2, FBP2, FCGR2B, FCHO1, FDFT1, FDXR, FEN1, FETUB, FGA, FGF6, FGF9, FIBP, FLAD1, FLNC, FOXD1, FOXE1, FOXJ1, FOXK2, FOXM1, FTSJ1, FUS, FUT1, FUT4, FZD2, G0S2, GAA, GABBR2, GALK1, GALNT10, GAMT, GAPDH, GCAT, GCDH, GET3, GGA3, GHRH, GINS1, GIPC1, GJC1, GLI1, GLI2, GLRX, GMDS, GMPS, GNAL, GP9, GPR143, GRIK1, GRK5, GRP, GSPT1, GSR, GSTA2, GSTO1, GSTP1, GSTZ1, GTPBP1, GTPBP6, GTSE1, GUCA2B, GUSB, GYS1, H1-0, H1-2, H1-3, H1-4, H1-5, H2AC12, H2AC15, H2AC6, H2AX, H2BC11, H2BC12, H2BC13, H2BC14, H2BC15, H2BC5, H3C11, H4C13, HACD2, HACL2, HADH, HAL, HBE1, HCCS, HCRT, HCRTR1, HIC2, HIRIP3, HMGB2, HMGB3, HMMR, HMOX2, HNRNPAB, HNRNPD, HNRNPL, HNRNPU, HNRNPUL1, HOMER2, HOXB3, HOXD10, HOXD8, HOXD9, HPGD, HS3ST1, HSD17B10, HSD17B8, HSPA1A, HSPBP1, IDH2, IFNAR1, IGBP1, IGFBP6, IL1R1, IL7, ILF2, IMPA2, IMPDH1, ING2, INSL3, IPO13, IRF2BP1, ISLR, ITGAM, ITIH1, ITPKC, ITSN1, JADE3, JAK3, JMJD6, KANK3, KARS1, KAT5, KAT8, KCNC1, KCND1, KCND3, KIF11, KIF22, KIF23, KIF2C, KIFC1, KLF5, KRT1, KRT14, KRT16, KRT7, KXD1, LAGE3, LAMB3, LARGE1, LAS1L, LDHA, LDLR, LIG1, LILRB3, LIN37, LLGL1, LMF2, LMNB1, LMX1B, LOC391322, LPAR2, LPL, LRCH4, LRIG2, LRP3, LRP5, LRRC14, LRRN3, LSAMP, LSM12, LSM2, LSM4, LY6H, LZTR1, MAD2L1, MAGEA11, MAGEC1, MAN2B1, MAOB, MAP2K2, MAP2K6, MAPK11, MARCO, MBD3, MCAT, MCM2, MCM3, MCM5, MCM6, MDK, MEN1, MGAT3, MGMT, MID1, MINAR1, MKI67, MMACHC, MN1, MORC2, MRPL12, MRPL28, MRPL49, MRPL58, MRPS12, MT1A, MT1G, MT1H, MT1X, MT3, MTHFD1, MTHFR, MTX1, MUC4, MVD, MYB, MYBL2, MYBPC1, MYBPH, MYCBP, MYCL, MYL11, MYL3, MYO9B, MYOD1, NAA10, NCAPH, NDC80, NDRG2, NDUFA7, NDUFAB1, NDUFB7, NDUFS3, NDUFS6, NDUFS7, NDUFS8, NDUFV1, NEFM, NF2, NINJ1, NKX2-5, NME2, NME4, NMU, NOS2, NOTCH2, NOVA2, NPM3, NPRL3, NPTX2, NQO2, NR1H2, NR1H3, NR2F1, NR2F6, NRL, NRTN, NSDHL, NTHL1, NTS, NUBP1, NUP155, NUP188, NUP93, NUP98, NUPR1, NUTF2, NXPH2, ODC1, OIP5, ONECUT2, ORC1, ORC2, P2RY11, P3H4, P4HB, PADI2, PAEP, PAF1, PAFAH1B3, PAK4, PAQR3, PAQR4, PARD6A, PARVB, PAX3, PC, PCCB, PCLAF, PCNA, PCYT1B, PCYT2, PDGFRA, PDGFRL, PDIA3, PDLIM5, PDPN, PDX1, PFDN6, PFN1, PHGDH, PHKG2, PICK1, PIN1, PIR, PITX3, PKMYT1, PLA2G2A, PLIN1, PLIN2, PLK1, PML, PMPCA, PNMT, PNOC, PNPLA4, POLA1, POLA2, POLD1, POLE2, POLE3, POLR2H, POLR2I, POLR3D, POLRMT, POP4, POP7, PPEF1, PPIB, PPL, PPM1D, PPP1CA, PPP1R10, PPP1R13B, PPP1R1A, PPP1R37, PPP1R3C, PPP1R3D, PPP3CA, PPP4C, PPP5C, PPP6C, PRAME, PRDX2, PRDX4, PRIM1, PRIM2, PRKCG, PRKCSH, PRMT1, PRODH, PRPF19, PRPF31, PRRC1, PRTN3, PSD4, PSKH1, PSMA1, PSMB2, PSMB3, PSMB7, PSMC3, PSMC4, PSMC5, PSMD2, PSMD5, PSMD7, PSMD8, PSME2, PSMG1, PTCH1, PTGDR2, PTGER3, PTGIS, PTH1R, PTK6, PTPN1, PTPN18, PTPRK, PTPRS, PTPRT, PTTG1, PUF60, PUM3, PVR, PYCR1, PYY, QPRT, QSOX1, RAB11FIP5, RAB8A, RABAC1, RABGGTA, RAC3, RACK1, RAD54L, RAE1, RANBP1, RARB, RBBP4, RBBP8, RBCK1, RBM14, RBM42, RBP4, RECQL4, RELA, RFC3, RFC4, RFC5, RFX1, RGS19, RIN1, RMND5B, RNASEH2A, RNASEH2B, RNFT2, RPA2, RPL12, RPL13, RPL13A, RPL28, RPL35, RPL38, RPL39L, RPL3L, RPL8, RPLP1, RPN1, RPN2, RPS11, RPS19, RPS2, RPS5, RPS6KB2, RPS9, RPUSD2, RRAD, RRAS, RRM1, RRM2, RRP12, RRP1B, RUVBL2, RYR1, S100A13, S100A9, SAC3D1, SAFB, SAP30, SARDH, SART1, SCGB1A1, SCML2, SCO2, SCRIB, SDC1, SEC14L1, SEC22B, SECTM1, SEMA3C, SEPHS2, SERPINA3, SERPINA5, SEZ6L, SF3A2, SFRP4, SFTPB, SHBG, SIGMAR1, SIVA1, SIX3, SLC10A3, SLC16A1, SLC16A3, SLC18A3, SLC1A5, SLC22A1, SLC25A42, SLC25A5, SLC25A6, SLC27A2, SLC35A2, SLC37A4, SLC39A7, SLC5A6, SLC61A1, SLC6A11, SLIT1, SLN, SMAD5, SMARCD2, SMARCE1, SMPDL3B, SNAPC2, SNRNP40, SNRPA, SNRPB, SNRPD2, SNRPD3, SNTA1, SNUPN, SNX17, SOCS1, SOCS2, SOD3, SOX11, SOX3, SPAG5, SPC25, SPINT2, SRC, SREBF2, SRM, SRPX, SRRD, SSNA1, SSR4, SSRP1, SST, STEAP1, STIL, STIP1, STOML2, STX10, SUPV3L1, SURF1, SURF2, SYN3, SYNGR2, TAF10, TAF15, TAF6L, TBL3, TBX1, TBX2, TBX6, TCAP, TCF21, TCOF1, TECR, TENM4, TERT, TESK1, THAP11, THOP1, TIMELESS, TIMM17B, TIMM44, TK1, TKT, TLE4, TM4SF4, TM7SF2, TMCO6, TMED9, TMEM147, TMEM186, TMEM97, TMPO, TMX1, TNFRSF10B, TNFRSF10D, TNK1, TNNI1, TNNI2, TNNT1, TNNT3, TOP2A, TOP3A, TOX, TP53, TP53TG5, TPI1, TPST2, TPX2, TRAF2, TRIM14, TRIM28, TRIP13, TROAP, TSR3, TSSK2, TST, TTC28, TTF2, TTK, TTN, TUBG1, TUFM, TULP1, TXNL4A, TYMS, TYR, U2AF2, UBA2, UBE2C, UBE2M, UBE2S, UBN1, UBXN1, UCK2, UQCRC2, UQCRFS1, URB2, USF2, USP2, VAPB, VARS1, VASP, VENTX, VGF, VIPR2, VRK1, VSNL1, WDR18, WDR43, WDR62, WEE1, WNT1, WNT6, WWC1, WWP2, XK, XRCC3, XRCC6, YIF1A, YJU2B, ZBED1, ZBED4, ZBTB25, ZBTB5, ZC3H4, ZFPL1, ZIC1, ZNF200, ZNF205, ZNF428, ZNF467, ZNF473, ZNF593, ZNF787, ZNF8, ZWINT
